Paper: PMC10879147
Source: Rummagene, which extracts columns of genes from supplementary tables. Genes are given as human symbols even where the study used another organism, and not in the table's order.

Column: 41467_2024_46048_MOESM5_ESM.xlsx-Sheet1-Supplementary_Data_2_Irf6_signature_gene_sets
Genes (61): ABCB4, ADRA1B, AMBP, ANKRD34A, ANKS4B, ARHGAP29, ARHGDIG, CAMSAP3, CARMIL3, CDHR2, CIDEC, CLDN4, CRISP1, CRYBG3, CTH, CTSH, DDX25, DHX30, ESRP1, FGF13, FIGNL2, FLT4, FRMD4B, FST, GABRP, GCNT3, GNB5, GNG4, HOOK1, IGF2BP3, IGSF5, IRF6, KCNK1, KRT23, LMO7, LRATD1, MYO5B, MYO5C, MYRF, OCLN, PDE4B, PDK4, PDLIM1, PRR15L, PYHIN1, REEP6, RGS7, RHOJ, RIPK3, SELENOP, SLC16A3, SLC26A9, SLC38A4, SLC4A11, ST14, ST8SIA3, STARD10, TDRD5, TM4SF20, TNC, TNK1

Column: 41467_2024_46048_MOESM5_ESM.xlsx-Sheet1-Unnamed_1
Genes (66): ANXA10, ARHGAP40, ARHGAP8, BARX2, BCAM, BCHE, CBLC, CDC42EP5, CDH3, CNIH2, DHH, DMD, DOK2, DRC8, DSG2, EIF4E3, ENPP4, EPHX2, F3, FERMT1, FFAR4, FGF1, FLRT3, GATA5, GSTK1, H2AC7, H2AC8, HLCS, HNF4A, IGFBP3, IGFBP5, IL22RA1, KRT19, KRT20, LAMC2, LARGE2, LCK, LGALS2, LGALS4, MAL2, MISP, MMP13, MPPE1, MPZL2, NCKIPSD, NKX2-3, PKLR, PLCE1, PPP1R1B, PTGES, PTPRU, RBP4, RGS16, RPUSD3, SEC16B, SLC25A35, SPINT1, SPTSSB, SUSD1, SYNPR, TNFRSF21, TOM1L1, UNC13A, VSIG1, ZBTB32, ZMYND15

Column: 41467_2024_46048_MOESM5_ESM.xlsx-Sheet1-Unnamed_2
Genes (64): ACP5, ACVR2B, ADAM8, ADAP1, APOB, ARL14, AS3MT, ATP7B, BICC1, CDH10, CDX2, CLDN3, CLDN7, CLMN, CLU, COL1A2, CYP1A1, DQX1, ENPP2, FSTL3, GJB3, GLS2, HAPLN4, HR, HTR1B, IL33, IQGAP2, ISM1, ITGA1, ITGB3, ITIH2, ITM2A, LIN28B, LRCH2, MANSC1, MFSD2A, MKRN2OS, MMP15, MUC1, MUC5AC, MYZAP, NFIA, NOVA1, NPL, OASL, PABPC4L, PALM3, PILRA, PLA2R1, PLEKHA6, PPM1J, RGL1, RGS17, RNF208, SLC44A3, SOWAHB, STC1, SYNGR3, SYTL2, TMEM51, TMPRSS2, UNC13B, VIL1, VNN1

Column: 41467_2024_46048_MOESM5_ESM.xlsx-Sheet1-Unnamed_3
Genes (67): ADGRV1, ADORA2A, ANGPTL4, ANKS1B, APBB1IP, ARHGAP27, ARHGEF26, ATP8A1, BACE2, CALML4, CCDC25, CCDC68, CFB, CLDN6, CXCL12, CYP2S1, CYSTM1, DENND2D, DHRS3, DNAJC22, DPYSL5, DSP, DYNAP, EHF, EPOR, EVPL, FADS6, FKBP10, GASK1B, GCA, GIPC2, GJB4, GRB7, HAS2, ICAM1, IDO1, IFNLR1, IL11, INPP4B, KIFC2, KLRC1, LAMB3, LRP11, LSR, MAP3K9, MARVELD2, MTMR7, NGF, NIBAN3, NOXA1, PAOX, PPBP, PROM1, PTPRR, QTRT2, RASGRP3, SCEL, SEMA4G, SLC26A2, SLC39A4, SMTNL2, TMEM132C, TMEM151A, TSPAN13, VANGL2, WNT7A, XKR5

Column: 41467_2024_46048_MOESM5_ESM.xlsx-Sheet1-Unnamed_4
Genes (61): AKNA, ALDOC, CCND2, CDCP1, CDH1, CDH17, CHN2, CHRM4, CNTNAP1, COL27A1, CP, CRIP1, CRIP2, DLL4, DNAJA4, DSC2, EFNA3, ELF3, ERBB3, FER1L6, GFRA2, GLT1D1, H1-2, HOXA3, KBTBD8, LIPG, LMF1, MPP2, MUC5B, MYCBPAP, NFKBIZ, NOSTRIN, NPHP3, NUP210, ONECUT3, P2RY2, P3H4, PAK6, PDE4D, PHLDA2, PLAT, PLEKHA7, PLLP, PRSS8, R3HDML, RABGGTA, REM2, RPS6KA1, SCN5A, SEMA6B, SH2D5, SLC40A1, SLC4A4, SMARCA1, SMPD3, SPATS2L, SPINT2, STRA6, TIGIT, TNNT1, TTC9
